Paper: PMC10973426
Gene lists read by software from the paper's tables and supplementary files (Rummagene). Names were converted to human gene symbols, whatever the organism studied; row order is not kept.

Column: 41467_2024_46470_MOESM2_ESM.pdf-15-Gene
Genes (12): ENO2, SLC2A4, VEGFD, LDHA, VEGFB, SLC16A7, PFKFB4, PFKFB2, ENO1, VEGFA, SLC16A4, VEGFC

Column: 41467_2024_46470_MOESM2_ESM.pdf-24-Gene
Genes (11): VEGFB, PFKFB2, SLC2A4, VEGFA, HIF1A, ENO2, VEGFD, PFKFB4, LDHA, VEGFC, ENO1
